Paper: PMC13616972
Source: Rummagene, which extracts columns of genes from supplementary tables. Genes are given as human symbols even where the study used another organism, and not in the table's order.

Column: 41467_2026_77309_MOESM3_ESM.xlsx-SD3-Unnamed_12
Genes (121): ACOXL, ANKRD55, ARMC2, B3GNT2, BBS12, BLOC1S2, BLTP1, C1orf141, CAMK2G, CCDC88B, CDC7, CDKAL1, CHD7, CITED2, CLEC16A, COG6, CRTAM, CTLA4, CXCR4, DENND1B, DGKZ, DNMT3B, EFR3B, ELMO1, EMSY, ERAP1, ERRFI1, ETS1, EXOC2, FAP, FASLG, FLG, FOSL1, FOXO1, GPR132, HSPA4, IFIH1, IFNLR1, IKBKE, IL10, IL12B, IL13, IL23R, IL2RA, IL7R, INPP5D, IRF2BP2, IRF4, IRF5, KCTD5, KDM5B, KLF13, LCE3D, LEKR1, LPP, MED15, MFN2, MKLN1, MLC1, NEK6, NFATC2, NFKB1, NFKBIA, NFKBIZ, NOS2, NRROS, OLIG3, PDE4A, PGBD1, PIK3R5, PLCL2, POLI, POU2F3, PRDM1, PRORP, PRR5L, PSMC3IP, PTCD2, PTEN, PTGER4, PTPN2, RDH16, REL, RGS1, RIGI, RNF114, RPS26, RUNX1, RUNX3, SATB1, SCNN1A, SH2D1B, SLC45A1, SNAI1, SOCS3, SP140, STAT2, STAT3, STXBP4, TAF3, TAGAP, TNFAIP3, TNFRSF11B, TNFSF15, TNIP1, TNRC18, TP63, TRAF3IP2, TRIM65, TSC22D1, TYK2, UBAC2, UBE2L3, ULBP3, WNK1, XCL1, ZC3H12C, ZMIZ1, ZNF320, ZNF365, ZNF652

Column: 41467_2026_77309_MOESM3_ESM.xlsx-SD16-Supplementary_Data_16_Gene_prioritization_result; 41467_2026_77309_MOESM3_ESM.xlsx-SD17-Supplementary_Data_17_SMR_and_HEIDI_analysis_in_four_eQTL_datasets
Genes (110): AIF1, AK2, AP5B1, ATG13, ATP6V0A1, BAG6, BCKDK, BLOC1S2, BTN2A1, CARD14, CCDC88B, CDC37, CNPY2, COMMD7, CS, DENND1B, DGKZ, DNMT3B, ELL, ERAP1, ERBB3, FAM177A1, FIBP, FKBPL, GALK1, GPANK1, HSD17B1, HSD17B8, HSD3B7, ICAM1, IFNLR1, IKBKE, IL23A, IL2RA, IRF1, IRF5, ISYNA1, KAT5, KAT8, LMAN2, LRRC43, MANBA, MAP3K11, MFN2, MIIP, MLX, MRPS18B, NDUFB6, NEK6, NFKB1, NOTCH4, NTN5, PAN2, PBX2, PDLIM4, PEX13, PLAU, PLCB3, PLEKHH3, POFUT4, PPP1R14B, PPP2R3C, PRDX5, PRSS53, PRSS8, RAB5B, REL, REV3L, RGS14, RHOF, RING1, RNASEH2C, RNF39, RNF5, RPS18, RPS6KA4, RXRB, SEC24C, SETD1B, SGSH, SMARCA4, SNAI1, SOCS1, SPRR2D, SRP54, SSBP4, STAT2, STAT3, STX1B, STX4, TMED1, TNF, TOPORS, TRIM27, TRIM47, TRIM65, TUBG1, TYK2, UBE2L3, UBLCP1, USP34, VKORC1, WBP2, WHR1, ZC3H12C, ZMIZ1, ZNF165, ZNF646, ZNF652, ZSWIM8

Column: 41467_2026_77309_MOESM3_ESM.xlsx-SD18-Supplementary_Data_18_Known_drugs_for_prioritized_genes
Genes (19): ATP6V0A1, DNMT3B, FAM177A1, GALK1, HSD3B7, IL23A, IL2RA, KAT5, MAP3K11, PRDX5, PRSS53, RPS6KA4, SGSH, SMARCA4, SOCS1, STX1B, TYK2, VKORC1, ZMIZ1

Column: 41467_2026_77309_MOESM5_ESM.pdf-0-Mapped
Genes (7): C1orf141, ERRFI1, IFNLR1, IL23R, MFN2, RUNX3, SLC45A1

Column: 41467_2026_77309_MOESM5_ESM.pdf-10-Mapped
Genes (10): EFR3B, ERRFI1, FASLG, IKBKE, IL10, IRF2BP2, KDM5B, RBKS, REL, RGS1

Column: 41467_2026_77309_MOESM5_ESM.pdf-26-Unnamed_0
Genes (17): BLOC1S2, CCDC88B, CNPY2, ELL, HSD3B7, IL23A, IRF5, MFN2, NEK6, RGS14, RHOF, RPS6KA4, SOCS1, SSBP4, UBE2L3, VKORC1, ZC3H12C
